Paper: PMC13712763
Source: Rummagene, which extracts columns of genes from supplementary tables. Genes are given as human symbols even where the study used another organism, and not in the table's order.

Column: pgen.1012342.s011.xlsx-Sheet1-Plausible_Gene
Genes (5): KCTD12, LRP2, RBFOX1, CNTN5, CREBRF
